Source: Rummagene, which extracts columns of genes from supplementary tables. Genes are given as human symbols even where the study used another organism, and not in the table's order.

Genes (17): ATXN3L, BAP1, BRCC3, CYLD, OTUB1, OTUD3, UCHL5, USP10, USP13, USP15, USP17L2, USP18, USP2, USP28, USP36, USP7, USP9X
Column: v1.xml-Table_1-DUB

Paper: PMC5215973
